Paper: PMC11232103 (part 1 of 2)
Gene lists read by software from the paper's tables and supplementary files (Rummagene). Names were converted to human gene symbols, whatever the organism studied; row order is not kept.

Column: pr4c00103_si_002.xlsx-S4_Diff_Analysis_All_Groups-Unnamed_2
Genes (1925): LMNB2, VIM, H2AZ2, MDH2, CKAP5, PTGDS, PAICS, SNRPF, CDC42EP4, SEPTIN11, SCAMP1, NEDD8, PARP1, ADD1, NCAM1, HADHA, ATP1B1, RPLP2, PPM1B, ANXA3, HAGH, EML2, GDA, EPB41L3, NDRG3, OXCT1, TAGLN2, THUMPD1, GLB1, PPIA, PDCD5, EPHA4, COL18A1, GDAP1, CRKL, CTNNB1, MIF, PHYHIPL, FAM3C, CACNA2D2, HMGB2, GABRG2, LUC7L, OPA3, PARK7, TKFC, NUDT5, ISLR, DYNLL2, FIS1, RGMA, HMGB1, BASP1, ATP6V1G1, GPC1, NAPG, SNCB, CNTN6, PIN1, UBE2V2, VDAC1, UQCRC2, PRDX5, EHD3, RSU1, GPX4, CSNK2B, RTN1, GPX1, NAPA, FAT2, RCN2, SDF4, UBE2I, RAB3D, ETFA, AP2A1, PSMB6, PPA1, RPS10, TNFRSF6B, NPTXR, OGN, IGSF8, SFN, KIAA0319L, DLAT, ATP5MG, BSN, SLC25A12, RPL4, PSMA7, DAO, NPTN, HBB, KRT72, KRT2, SPINT1, RAB23, NTRK3, CSRP1, FABP7, COL3A1, CRABP2, ACLY, DBN1, CD248, ARHGEF33, COMT, MAP4, ZFR, NIT2, CRYM, KHDRBS1, PALM, FAM194C, TTC1, AP3M2, ATIC, ALDH16A1, SEMA4B, TRAP1, RPL7, SH3GLB2, CADPS2, LGMN, ANP32A, PFDN6, PPIE, FN3K, HSPB6, IDUA, RTRAF, PGLS, NDUFA7, MTCL3, SERPINB6, RGS7, ARPC1A, PLEC, RAB8A, MYL6, LCP1, TBCA, PSMC3, NDUFB7, CAMK2B, C1QA, RPL23, POMGNT1, PIR, ATP5PD, PAM, GALM, INPP5A, CCT3, ANPEP, RPS20, GMFB, UBAC1, HPCAL1, TNNI2, PSME1, COX6C, ATP8A1, USO1, CRYZ, AKR7L, F13A1, CNPY2, SPTA1, MECP2, C9, H1-0, SCN2A, RAB35, RNPEP, GSTK1, CCT6A, BDH1, FANCA, TUBB2B, CSF1R, TAGLN3, VAT1L, PNP, AKR1A1, TPP1, HEBP1, PAK2, ITIH4, CALR, GAS7, GAD2, RPS19, C1QC, SYNGR3, MXRA8, ADD3, PRPH, ENPP6, RPL10A, GGT5, CCT7, VCAM1, NQO1, RPS13, AAK1, GRN, GRID2IP, PITHD1, CD209, PLS3, AP3D1, HNRNPD, SEMA4C, AP2S1, NAPRT, CD1E, BTBD17, ALDH4A1, SFPQ, RAB18, NDUFB4, PFKL, H2BC21, FGB, HSPG2, TNNT3, PIP4K2C, FXYD6, SYT1, TUBA4A, NME2, NONO, YWHAG, PLXDC2, RPL5, TMEM43, NDUFS8, NDUFB11, C1QBP, ARRB1, OXSR1, SIRPA, EPS8L2, BCKDHB, DNAH6, MYH9, TMEM33, COPS4, MOG, RAP1GDS1, NCDN, SYN2, FBN1, FSTL1, BCKDHA, NEBL, KIAA1549L, AXL, AGO2, SULT1C4, PAFAH1B1, GSTZ1, PEBP1, MBLAC2, PSMC5, ATP2B2, TXNRD2, ACAT1, STX1B, LHPP, RETN, COX5A, FHOD3, CRTAC1, F2, EIF4H, H2AC4, APOD, PSMD11, IST1, IARS1, MPP3, CASQ2, C6, THY1, MTCH2, ABHD10, AGA, ACTN3, RAB4A, GNAS, MAP1A, JAM3, GNAI1, IQSEC1, AKR1E2, CCT5, ALDH7A1, SLC25A6, GNB4, UBE2M, AMBP, SEZ6L, TSPAN7, ALOX15, TFRC, HSPA13, CLU, COX5B, HSPA4L, SLC6A17, TUBB3, FLOT1, HSDL2, MYOC, ANXA1, NDUFB8, PSMA5, MMP19, SLC2A1, HNRNPK, BPGM, DDT, ALB, HNRNPA1L2, TIMP1, MAN2B1, MYOZ1, EZR, COPS3, RPL6, PFDN2, FTH1, ALDH3A2, STMN2, F11R, RPS4X, CADM3, HSPD1, PDE1C, SEPTIN10, MST1, CHN2, VSNL1, PTK7, APOA4, ATP6V1G2, TPI1, FERMT3, EIF2S1, LANCL2, GSTT1, OLFML3, TTYH1, RAB6A, ASL, OAF, SNCG, VAT1, HADHB, RPS3, APOC1, MAN2A1, ATOX1, RPS8, PI16, ANXA7, ANP32E, KRT10, RPS16, PLPBP, SEPTIN4, CLSTN3, ACY1, SCCPDH, ACP6, CNTN1, PROC, ITIH2, PAFAH1B3, NDUFS7, PDCD6IP, LGALS1, CAPG, UCHL3, NIPSNAP2, ATXN10, SPINK2, CDH6, MIMS2, HYAL1, SACM1L, GJA1, FGF12, ADAMTS1, CFB, HPCAL4, HBA1, NT5DC1, SART3, ACE, LIN7A, ADIPOQ, REEP5, VTA1, PRDX2, CDH15, USP5, PSMF1, C8A, MPZL1, PPP1R7, SYT2, GUCA2A, YWHAQ, PTPRS, CSNK2A1, MPP2, EPB41, NAGK, PLD3, NIPSNAP1, DES, NDUFS3, PGM2L1, ABCE1, PIGR, MYL3, APPL1, H1-5, MMP2, APOB, LTBP1, SERPINA4, EIF2S2, BTD, ASPH, CXADR, LANCL1, ESD, SCPEP1, ELN, LETM1, NSF, SNAP91, MSN, TMPO, HP1BP3, CCT2, IGFBP5, MATR3, RANBP1, SHMT1, HNRNPC, GDI1, ARL8A, WDFY1, GLRX5, FN3KRP, QDPR, NDUFV1, TOMM70, C1S, SMG8, MARK2, LYN, ALCAM, MGST3, DCPH1, PDE1A, HS6ST3, RPS9, SLC25A4, MT-ATP6, ISOC2, KRT1, SNRPD2, ATP6AP1, SAE1, PNPO, ASRGL1, PRRT2, HNRNPU, GNPTG, AK4, VSTM2B, IPO5, SLITRK1, MYG1, MAT2A, MEGF10, NEB, RTCB, DSTN, TLN2, SSB, CORO1A, VAMP3, CNTN2, ACAA2, FBXO2, HSPA2, AP2A2, SLC25A5, PCLO, VCAN, CDH11, DPEP2, SLC4A10, SELENBP1, LRRC4B, BPNT1, CDC42, SUMF2, EPHX2, GPRIN3, F10, NUDC, ATP2A3, CPPED1, RAB1B, SLC3A2, CFL1, DMXL2, GMDS, NCALD, AFG3L2, RUVBL2, SH3BGRL, TARDBP, BCAN, CEACAM1, ACYP2, PYGB, BCAM, PSMC2, LAMP1, LTA4H, OSBP, MICOS13, TPPP, PDXK, HIBADH, WFIKKN2, TXNL1, NCAM2, RPS6KC1, PTRHD1, IPO7, ACSL6, LAMB2, TPD52, FKBP4, FYN, MACF1, EEF1D, NIPSNAP3A, CPT2, DYNLRB1, SERPINF1, SF3B1, TBCD, RRAS2, SLC44A1, CTBP1, PITPNB, RNF123, F5, GPLD1, SLC25A3, KNG1, PRKACA, ARHGAP26, OCIAD1, SERPINB1, PRDX3, C1R, CTSC, SYT12, MAP1B, XDH, COLEC12, INPP5D, YWHAZ, JAM2, AMPH, A2M, PDXP, PGP, BAIAP2, CDH3, NRXN1, VPS29, ANXA11, PGD, USP14, SLC16A1, MYL2, PPP2R2A, GPR37, ATP5F1B, SLC7A10, EFEMP2, LTBP4, NDUFA11, GOT1, CISD1, GOLM1, CADM4, NANS, SPR, DDAH2, PXDN, EFHD2, CSTB, TTLL12, IGBP1, RARRES2, PITPNA, FLNA, CADM1, OGDHL, ENOPH1, SERPINI1, PCP4, GRIA4, FLNB, PLXNB2, PCDHGC3, AHNAK, GRPEL1, ACAT2, MYH4, SRI, NAMPT, SRCIN1, GCHFR, DEK, ELOB, SERPINE1, ARL6IP5, OMG, CSF1, WIPI2, CTSB, GMPR2, GARS1, SUSD5, SYNCRIP, HNRNPF, PRDX1, PFKP, SAFB, ADPRS, FNBP1, CDK5, MLC1, ARL2, IL6ST, STMN1, SPINT2, ISOC1, GRID2, PPP2R3A, CAP2, MYOM1, LYNX1, PABPC1, MT-CO2, LPL, NDRG4, ALDH5A1, PURA, GABBR2, UQCRFS1, SEPTIN8, MAP2K2, CORO1C, HNRNPM, ADD2, ART3, KIAA0513, DMTN, CRMP1, SLC4A4, PSMA3, TGFBI, RBMX, NUCLEOLIN, RUFY3, IGFBP6, MRC2, KLK6, KRT24, MARCKS, HABP2, SDHA, SRRT, HLA-A, RPIA, CRK, ACTN1, PSMB3, OLA1, SMPDL3A, ALDH1L1, ENO1, IDH1, MAOB, RPL23A, TRIM2, GATD3, PPP3R1, ATP6V1B2, ATP5PB, SCAMP3, SLC8A2, PREPL, PCMT1, PAK1, SNX2, DNM3, TGM2, NAXD, MTX2, XIRP1, ADK, LIG1, HINT3, NDUFS1, RAB3A, NBL1, PPP2CB, FBLN1, ATP2B1, STOML2, CNR1, MYL6B, GPM6B, RAB5B, G6PD, RAB21, SPARC, RARRES1, CMBL, NDUFB10, GABRB2, HNRNPH3, ENPP2, UGP2, SUB1, DHRS4, PSMA2, ATP5F1D, RAN, SLC6A1, C7, PDHB, DDX17, PSAT1, FH, TWF1, DDAH1, HNRNPL, GNAZ, CKB, ATP1A3, EPS15L1, NDUFA9, ATP2B3, HSPA1B, CBLN1, VSTM2A, B4GAT1, SH3GL3, COL1A1, ILF3, PRKCG, GDPD2, PCDH7, DYNC1H1, GAPDH, DLG2, HTRA1, ROGDI, SLC4A1, NCS1, MDH1, CNN3, NID2, GOT2, CAP1, DPYSL2, RAB8B, SEMA3G, GLUL, CALB2, SKP1, CAPZB, TMOD2, VAPA, CFHR2, ACOT13, NAXE, IGFBP7, DBI, PRKCSH, EEF1A1, LTF, SEZ6L2, PDIA3, GPX3, SNRPD3, CYCS, GDI2, HSPE1, CD59, AARS1, APOE, CS, HSPA4, ACADL, PSMD1, MACROH2A1, B3GALNT1, DSC3, ANXA2, PLOD1, GNAI2, COL6A3, COL12A1, GPX6, CDC37, FLNC, TBCB, ALDH1A2, HOMER3, CDH2, ACTR3, NDUFB9, AAMDC, NXN, PLSCR4, ATP2A1, RNH1, CCL23, SRSF3, ARPC5, RNASE1, API5, RNASE6, AGL, LRP11, ENPP5, STXBP1, CA3, FASN, CANX, CA2, UQCRC1, VWF, CLIC4, VAMP2, ITIH3, MB, SEMA3F, PTPRD, TPM4, CHGB, TUFM, BIN1, SNRNP200, MAPRE3, PSMD2, ACTR2, AKR1B1, RAB14, ACAD9, PSMB4, CMPK1, SPP2, TCP1, PGAM2, NDUFS6, TNC, CYFIP2, EPB42, RPL3, SPON1, NDUFB6, CPB2, ADSL, FRRS1L, DCXR, STAM, LSM4, ATP5F1A, FERMT2, ERBB3, CNTN4, ACO2, SOD2, CPLX1, NPM1, SEC24C, FSTL4, HINT1, PHB1, DAG1, CPN2, NAE1, TCN2, LASP1, MAG, PLOD3, GRIA2, KIF21A, FAM169A, CUL4B, PLG, SLC7A14, CORO2B, OSTF1, GET3, SMS, SNX12, PITPNM2, GC, KRT9, SERPINA6, TBC1D24, ATP1A2, CA4, RO60, UBA3, IGFBP1, MFAP4, ANGPT4, PSMB5, THBS3, STX7, GSTA4, PLIN3, DARS1, RIDA, DBNL, IMPA1, PHYHIP, MAP6, RAB6B, HMGCL, PTPRZ1, AHCYL2, NSFL1C, PPM1G, CTSD, SOD1, LSAMP, UQCRB, KPNB1, EIF5, FBLN2, PSMD6, MPST, PYGM, COL6A1, SLC12A5, EEA1, LONP1, EPB41L2, CYC1, SFXN1, DCTN2, RPL19, CD81, IGF2, ADGRL1, ACTR1A, GSN, GNB5, FKBP1A, S100A11, SERPIND1, GNA11, MYL9, ATP6V1D, COX6B1, KCTD12, NDUFC2, VDAC2, SAA1, PGK1, HNRNPA3, RCC1, APOA1, CFI, SNU13, ABCA9, RBBP4, GNPDA2, TIMP2, GK, VCL, SEC31A, CACYBP, TF, AHSG, GLO1, LMNA, ORM1, PRKAR1A, RBP1, STIP1, EPHA7, UQCR10, PSIP1, LY6H, NDUFA12, ATP1B2, CHGA, PVALB, SRL, SET, AK1, CORO1B, HSPA9, COX6A1, AGPAT1, ABAT, NID1, MMP3, COL14A1, NTM, LAMB1, MYL1, FSTL5, MYBPC1, RNASET2, CCL14, SCP2, DNAJC6, SV2B, DDX1, RPL15, EFCAB3, CNP, ECH1, UQCRH, PLCXD3, GSTM3, GRHPR, ACTN2, NNT, NPTX1, DPP3, MSRA, IDH3B, GM2A, GNAO1, ENDOD1, EPRS1, STX1A, HNRNPR, DNAJC11, PPME1, RNASE4, UNC13C, MAP2, ATP5F1C, VPS45, ARPC2, NASP, DDB1, APBB1, PSMA4, GART, FGL1, SLC1A6, LGALSL, HNRNPA0, VDAC3, RUVBL1, RPL18, SH3GL1, PHPT1, APEX1, JAML, TARS1, ACADVL, MCAM, RPN2, TUBA8, L1CAM, CKMT1A, NDUFV3, MYH14, AHSA1, CAB39L, MGLL, NDUFA10, GFRA2, CGREF1, TMEM163, HK1, EIF1AX, CDH1, UBXN4, ATP6AP2, PPM1H, PA2G4, FLRT2, NUTF2, AZGP1, YWHAE, GNPDA1, ALDOA, IGFBP2, ATP2A2, SEZ6, PYGL, SPP1, RAB7A, PGLYRP2, C3, CD109, REXO2, LBP, GPM6A, DLD, FN1, ENO2, RTCA, RPLP0, EIF3L, RTN3, PSMB7, YOD1, TXN, TKT, FUS, PGM1, RAB2A, SPTAN1, SERPINA3, MYH8, C8B, DKK3, GPC4, C1QB, PTPRK, PTGR2, MTAP, PSMD3, PFN2, KYAT1, PPP1CC, PLCB1, PRKCB, SERPINA5, ARHGAP1, PRKAR2B, PEPD, GANAB, MYL11, PSMD12, ELAVL1, CTSS, HYOU1, HACD3, ANK1, TMEM132A, C4BPA, NRCAM, CA8, NUCKS1, TST, NDUFS4, SLC12A2, CHCHD6, LMAN2, LGI1, FBP1, AFM, CFD, YWHAH, LAMA2, SCN2B, RBM4, PSAP, HAPLN2, CD44, GLIPR2, MYO5A, SEPTIN2, CDS2, CBX3, ECM1, SLC25A22, SEC22B, CLSTN1, BUB3, CLTC, LRRC57, LDB3, NDUFS2, TFG, CNRIP1, NEFM, ATP6V0A1, SERPINI2, DTNA, SHISA7, HEPACAM, PTPN11, AP1M1, UBE2O, CCL24, ACHE, PRDX6, NFASC, SCRN2, KCNAB2, SCRN1, DLST, IDH2, INA, DNM1, ARPC5L, CNTNAP4, PRNP, RAB5A, IDH3A, PPT1, GLOD4, FKBP3, EIF4A2, HDHD2, KHSRP, GLDN, LSM2, ANXA5, EIF5A, CBLN4, EFNB1, FGL2, GAS6, CAB39, VNN1, RPL13, SAR1A, VPS35, OPCML, ACSS1, PDIA6, ECI1, FTL, IL1R2, AHCYL1, DNER, LYZ, BSG, COXFA4, EXTL2, PSMD13, EEF2, SULT1A1, CRAT, GNA13, A1BG, HPR, LMNB1, LGALS3BP, NDUFA2, ACP1, AQP4, BLVRB, DDX3X, HSPA12A, BCS1L, SPTBN2, MT-CO1, LRG1, CD5L, EPDR1, DST, LDHB, EEF1B2, PSMC1, SDHB, SPARCL1, FABP5, CHL1, EFNB2, GSS, SUMO2, CAMK2D, RPS18, PCBP1, AP2B1, UBC, UBE2V1, MACROD1, SLC25A42, UBQLN2, STAT1, MPP1, APLP2, ABHD14B, CACNA2D1, CIRBP, PDIA4, PIP5K1C, NAP1L4, LDHA, FABP4, VGF, UCHL1, CDC42BPB, PLA2G7, BMP1, IGFBP4, MTCH1, ARL3, MFGE8, ICOSLG, RBM8A, LFNG, SERPING1, PTGES3, APOC3, SHANK1, C1QTNF5, VPS26B, PLTP, ATP6V1A, MYH7, SUCLG1, CDH5, SPTB, RAB5C, HADH, NDUFV2, ATP1B3, BPHL, HIBCH, ATP6V1C1, CLIC6, CDKN1B, CAPS, PDHX, RAB1A, VSIG4, PKM, PCBP2, ETFB, OXR1, HYI, ZNF263, GPD2, ANXA6, CTPS1, MAPK3, SUGT1, DCPS, ITPR3, CCT8, HSP90AB1, CAPZA1, NPEPPS, HDGF, ATP6V1H, CAMK2A, SLC25A11, CAPNS1, GNAI3, GSTO1, CADPS, PPIB, MT-ND5, RAP1B, SUCLA2, THOP1, MTPN, ADSS2, SNCA, PCBD1, SH3BGRL2, NDRG2, PFN1, TUBB, IDH3G, SPTBN1, EEF1G, ATG7, PHGDH, FBLN5, CNDP2, NAPB, TAGLN, B3GNT3, EPB41L1, FGG, CLTB, GNB2, CYRIB, PHYHD1, GALK1, TUBB6, HSD17B10, WDR37, CALB1, TMEM132C, ALYREF, PI4KA, SLC1A2, KIF5C, DYNLL1, PFAS, SERPINC1, GSTT2B, DTD1, SYNJ1, STUB1, BRSK2, LCN2, HSPH1, PCSK1N, ECHS1, EEF1A2, DYNC1I1, DYNC1LI1, PCOLCE, THBS1, FST, MT-ND1, ATL1, OPA1, HNRNPA2B1, CASK, CTSZ, C4B, GYG1, PSMA1, CSE1L, MTSS2, NEGR1, SACS, PRCP, COPS5, APOC2, FUBP1, UROD, RPS7, LAMC1, TSLIG3B, SPATA31H1, HNRNPAB, ALDH6A1, SIRT2, ARF4, BLVRA, TNN, CTSG, SV2A, TTC19, DDX5, NDUFB5, IQGAP1, PPP1R1B, TNR, RTN4, ME1, NDUFA8, OMD, RPL27, GCLM, MINPP1, ATP6V0C, CYB5R3, THBS4, CTNNA2, ERP29, CTSV, DPYSL4, NPC2, NRN1, AUH, NDUFA13, VAPB, BCAP31, U2AF2, ATP5ME, CXCL10, PC, DNM2, AQP1, RAC1, PLP1, FAHD2A, GMPS, TMSB4X, TIPRL, PEA15, ST13, OTUB1, CUL3, GLS, COX4I1, TMEM65, CFH, PRPS1, MPC2, ARF6, ILF2, WDR1, SCRG1, PACSIN2, APCS, KRAS, DIRAS2, RAB10, RAB11B, BGN, MYO18A, RIMS1, GLRX, CPNE6, GAP43, APOH, PREP, CRABP1, CLYBL, AEBP1, CLIC1, CPE, OARD1, EPN1, RHOT1, GRB2, EIF4A1, PGM2, PYCARD, CNTFR, ARPC4, ENO3, MYH2, ALDH9A1, TTR, TOM1L2, GPI, LAP3, SOD3, MOBP, RPL9, MCTS1, PIP4K2B, PSMC4, ALAD, MMRN2, SEMA7A, C5, COQ9, SERPINB9, CD47, VCP, MAPRE2, LCAT, HSPA5, CPLX2, SLC17A7, RPH3A, HEG1, ACSS2, TRMT2A, NADK2, SYN1, DUT, NOTCH3, SEMA4D, PPM1A, NHLRC2, TUBB4B, ACTN4, TUBA1A, LRPPRC, TOLLIP, CLASP2, CD14, UBE2K, MYH10, KLC1, ALDOC, DRAXIN, PCDH1, CADM2, PUF60, SKIC8, CLTA, PCDH8, S100B, CDK5RAP2, KIF1A, VPS53, LGALS3, CAMKK2, HUWE1, CD46, DHRS7, APLP1, SNRPN, GFAP, PDHA1, PPM1F, GCDH, TPT1, PGM3, PSMB1, SYNGR1, RPL12, AGT, BHMT, PACSIN1, SNX4, TPM3, CKMT2, PTPA, SAA2, PHB2, ADGRB2, ACYP1, PSPC1, ABI2, KIF1B, PZP, MFN2, TUBB2A, H2AX, TSN, ETHE1, MPRIP, NEFH, CAT, TPM2, DYNC1I2, GSR, EARS2, NRXN3, SHISA6, BKGD, AKAP12, BOLA2, RAD23B, PSMD5, CASQ1, SEMA6D, SLC1A3, VPS50, RAP1GAP2, MTHFD1, ITIH1, AHCY, NUCB1, ANXA4, TXNDC17, SELENOP, PTMS, HSPA8, MMUT, PSD3, KRT86, PPP5C, PCDH10, ITPR1, FGFR1, OSBPL1A, LMAN1, RBP4, FABP1, PDCD6, RALA, RPS14, GLRX3, PTPRG, ATP6V1E1, IMMT, ACOT7, SYNPR, SPOCK2, DPP6, CEND1, GCSH, CLEC3B, ANK2, INPP4A, GRM4, METTL26, ARHGDIA, P4HB, EHD1, LAMP2, PAFAH1B2, HPRT1, FSCN1, STRAP, GGH, SGIP1, OLFM1, IVD, AGK, APMAP, HSD17B12, SAMM50, PTPRF, TOMM40, GABARAPL2, RPS6, FABP3, PLXNB1, SEC23A, ERC1, TGFBR3, IGFALS, GBE1, ELOC, FETUB, DCLK1, XPNPEP1, MYH1, TLN1, NIF3L1, REG3G, ARPC3, RDX, PRG4, MAT2B, SYP, FARP1, CST3, EIF3C, FXYD1, ATRN, LUM, RPS2, SLC1A4, SEC14L2, PSME2, CFP, LDAH, SH3BGRL3, MAN2A2, LCNL1, APEH, CALM1, F9, NCKAP1, UBA1, GNB1, ATP1A1, PURB, ARF3, CNTNAP2, SRGAP1, NRXN2, PPIH, SNAP25, DBT, TCEAL3, CAMK1D, COPS6, EIF4A3, PSMA6, EFEMP1, DENR, ITM2B, YWHAB, GSK3B, VASN, MLEC, MPI, ALS2, ATP5MK, HNRNPUL2, NAP1L1, CST6, MYOZ2, BLMH, AP3B2, RGN, SERPINF2, PFKM, TUBB4A, MAP1LC3A, KIT, DCTN1, SLC2A3, GPR37L1, HERC1, CCT4, SSBP1, GBP1, BCAS1, HSPB1, GDAP1L1, RPGRIP1, FHL1, CKM, DPYSL3, NME1, HRAS, RAB3C, SH3GL2, RELN, CFL2, C8G, UBE2L3, CDH13, ACTB, UQCRQ, UBE2D3, MBP, PKLR, VTN, CAND1, COPG1, HPX, MAN1A1, CEP76, CAPN1, LIPH, GNAQ, MAPK8, ADA, PCDH9, NEO1, UBE2N, CHMP4B, SNRPD1, DNAJA2, HNRNPDL, APP, TPM1, NCAN, PLAA, ME3, VPS26A, DHX9, ACO1, C2, STX12, RPS15A, CAMP, PARVA, CAPZA2, TTN, ACTA1, TYRO3, FMOD, PSMB2, NEFL, SGCE, PPP2R5E, APOO, FTO, AP1B1, WBP2, SCG3, PCYOX1, H1-10, DLG4, AGRN, RGMB, INPP1, RACK1, ADAM22, PCNP, GLUD1, ICAM5, CA1, CHCHD3, CBLN3, PROS1, FREM2, RNMT, CAPN2, PPFIA2, NBEA, RPL17, DNAJC5, ARHGDIB, COTL1, OGDH, PRELP, PPP2R1A, HNRNPH1, PUDP, ALDH2, STIM1, CP, FKBP2, PGAM1, MPO, GNS, CBR3, DNM1L, FGA, XPO1, NTRK2, SORD, PLXDC1, HAPLN1, SORCS1, COL1A2, PLOD2, EIF4B, PADI2, B4GALT1, PECAM1, NELL2, QSOX1, MTX1, CASKIN1, GABRA5

Column: pr4c00103_si_002.xlsx-S5_Non-DAT_vs_DAT-Unnamed_2
Genes (1924): RPS14, CFHR2, MTCH1, TOLLIP, OSBP, VCAN, HSD17B12, AAMDC, NEDD8, NUCLEOLIN, NPTX1, PSMD1, LAMA2, FGL2, GBE1, TTN, TST, PDE1A, GUCA2A, RRAS2, SUMF2, PRCP, SRCIN1, OLFML3, AKR1A1, KYAT1, APOC2, ACTN4, NDUFV2, BCKDHB, LRP11, USP14, WBP2, AKR7L, FUS, ENPP2, SRRT, SEMA4C, B3GALNT1, YWHAZ, EEF1A2, CAPZB, B3GNT3, FN3K, ART3, MPI, NAPB, ADAM22, HPRT1, MIF, CRK, MT-ND1, PARP1, RPS7, GANAB, MPST, REEP5, EPDR1, ICAM5, NID1, EPB41L2, PURB, MYO18A, LUC7L, LCP1, CRABP1, THBS3, GNAZ, KLC1, ACO1, CBLN1, KIT, INPP4A, H2AX, C1QC, DYNLL2, PTGES3, NUCB1, GPX6, PITPNA, LAMB2, SEMA7A, SEPTIN10, PDE1C, PFDN6, AZGP1, CAB39L, CAP1, GPM6B, NTRK3, CNR1, MAP4, LYN, FASN, UBA3, HSPD1, DDT, LFNG, VDAC3, CST3, ERC1, PTPA, SLC2A3, NRXN2, EZR, RUVBL1, NRXN3, FKBP4, ACAT2, SYNJ1, CASKIN1, SUMO2, U2AF2, RAB3C, ARHGDIB, TXNDC17, DDX3X, ACTN3, DDX5, SYT12, SERPING1, SPARC, SERPINA4, HNRNPL, ECHS1, HNRNPC, NDRG4, NDUFA12, GNB1, MTPN, DNM3, APOD, ALDOC, XDH, ANXA6, ACTN1, IVD, CA1, AK1, CADM1, OMD, CEACAM1, IQSEC1, GC, ISOC1, MST1, ACYP2, ADSL, SPTBN1, FABP5, RNH1, GSTZ1, FAHD2A, THY1, AMPH, SPINT1, GARS1, NCALD, SLC16A1, PLXNB2, TWF1, FXYD6, CPNE6, MYL11, GPR37, DDX1, DCTN2, SLC12A5, MTSS2, PTMS, TTLL12, SLC25A42, FSCN1, VTA1, MYL2, RPS6, APLP1, PNP, CAPN1, AHCYL2, PCDH8, RHOT1, TTR, ACP6, MMUT, OTUB1, CANX, MYL9, RAP1GAP2, HNRNPR, SIRT2, ATP5PD, CTBP1, NDUFB7, KIAA0513, TKT, GNS, PALM, DPYSL3, ALOX15, ANXA11, ETHE1, MGLL, PLA2G7, SLC4A10, OCIAD1, DLAT, MAPRE2, PRPS1, HABP2, SEMA4B, FBLN1, H2BC21, CHN2, BCS1L, H1-0, GDA, NUDT5, EPS8L2, STRAP, LSM2, CAPNS1, PAK2, SEMA6D, ATP1B3, EPB42, NCKAP1, SEC22B, APOE, PFAS, HADHA, TLN2, CNDP2, DYNLL1, PIN1, ANXA1, AGA, NPEPPS, PPM1H, PGLYRP2, DST, GNB5, GRID2IP, PYCARD, OPA3, FXYD1, AHNAK, GNB4, PI16, DYNC1LI1, NBL1, ACAA2, LPL, LGALS3, TUBB4A, PTK7, PSIP1, SAE1, VIM, KIF1A, DDB1, CD209, DES, PGLS, MPC2, SERPINF1, ACOT13, LY6H, CDC42, PSMC3, SLC44A1, RPL17, CAB39, PHYHIPL, ATP2B1, CAND1, PVALB, CXADR, NME1, ARF4, NAGK, CLSTN1, GPR37L1, C2, COMT, ACP1, YWHAG, ARL3, PXDN, EFHD2, APOB, APEH, ENO3, PSMC4, TFG, PGAM2, TNR, EIF4A3, SEPTIN4, GCDH, KRT86, LMNB2, CASQ1, TFRC, PRRT2, MAN2A2, SLC12A2, MMRN2, C6, MYOC, KRT2, BMP1, RPS9, ST13, CYRIB, TUBA1A, SPTAN1, RGN, CMBL, CTNNA2, GPX4, AHCYL1, CADPS, GSK3B, DCLK1, DAG1, IMMT, YOD1, PLAA, EXTL2, MTAP, HAPLN1, EPB41L1, SYT2, GOT2, RNF123, ABHD10, UBA1, PCNP, RUFY3, EPRS1, FTH1, LUM, LSAMP, GLRX, MACROD1, HYI, YWHAE, PAK1, ANK2, SNAP91, CFP, MB, DLD, PCP4, ATP5F1D, QSOX1, AKR1E2, PABPC1, SERPINA6, IL6ST, TGFBR3, TNNI2, LDAH, ASRGL1, FRRS1L, CDH15, ISOC2, SNU13, PREPL, DIRAS2, ATP1B2, RAB8A, SPOCK2, CIRBP, SH3BGRL, DLG2, SEC31A, RAB4A, PPP1R1B, MPRIP, PIGR, ECI1, EML2, PRDX1, TUBB2A, HNRNPA3, FABP7, ATP5MK, PACSIN2, NEBL, CCL23, COPG1, CACNA2D2, IPO7, PLD3, DNAJC6, SHISA7, AXL, INA, UBE2V2, BRSK2, CLTB, FBXO2, KIAA0319L, UQCRH, ANPEP, HSPA4L, DYNC1H1, PYGB, ACHE, HIBADH, ROGDI, PHYHD1, A2M, SLC8A2, CNN3, HSP90AB1, NFASC, CDC42BPB, RAD23B, EARS2, UBE2L3, PGM2, THUMPD1, NAPG, LMAN1, CDH11, UBQLN2, RPL3, SAMM50, PSMD13, B4GAT1, DBN1, ATP5PB, UBC, ITIH4, PDIA3, NDUFS1, SPP2, ALDH7A1, API5, CP, CDH2, ANXA5, SERPINB1, TMEM132A, KCNAB2, F11R, RELN, VPS53, INPP1, GABRB2, LRPPRC, DBT, GPC1, SLC6A17, ANXA3, DNAH6, THBS4, TBCB, RAB5C, ME1, ICOSLG, ARHGEF33, PAICS, NME2, PSME1, RAB6B, TMEM163, PLCB1, AK4, GLRX5, HERC1, CRTAC1, BIN1, ALDH9A1, TPP1, A1BG, CD5L, TPPP, SRI, ADIPOQ, SH3BGRL3, UROD, H1-5, EIF5A, SERPINI1, RPS3, ATXN10, ALDH2, PCDH1, SLC17A7, CAP2, POMGNT1, AP2S1, OLFM1, GAS7, HNRNPD, PSMA5, MPO, TMEM43, ELAVL1, CTSC, SERPINE1, SCN2A, ATP6V0A1, RPS18, TARDBP, HDGF, APOA4, GSN, SEPTIN2, ACTB, AGK, STX12, ATP5F1B, BLMH, ESD, RETN, ALS2, NCS1, HIBCH, MXRA8, HINT3, EPHA7, ECM1, C3, RBMX, SNAP25, EEA1, APBB1, ATOX1, CSE1L, ENO1, KRAS, BDH1, PHB1, VPS29, KRT10, LMNA, ATP1A3, MPP3, KLK6, FAT2, SHISA6, PPIH, RNMT, ANP32A, NUTF2, H2AZ2, GRIA2, PITPNM2, PDIA6, ALCAM, HAPLN2, ARF3, QDPR, RTCB, PPP1CC, RAB21, LTA4H, TUBB3, ADA, CD46, SUSD5, LIG1, OXR1, RPGRIP1, KRT24, NAXD, SLC7A10, DENR, PLCXD3, PC, SEMA4D, GOLM1, TCEAL3, PRKCSH, GCSH, MYH8, COX5A, C8G, CXCL10, NXN, SH3GL1, CAPS, ADK, SSB, ETFA, FMOD, CCT4, AARS1, SH3GL3, SOD3, SYNGR1, KNG1, L1CAM, CDH13, ATIC, APP, EFCAB3, XIRP1, LANCL2, VCP, PSMB7, CBR3, FN3KRP, PAFAH1B1, PRG4, PTRHD1, COX4I1, RTRAF, SUCLA2, PSMD5, SYN1, ITIH1, NCAN, SYT1, LAMC1, ANGPT4, LCNL1, CGREF1, AGRN, UBE2I, GNAI2, NAMPT, SERPINC1, RPL6, NIPSNAP3A, SLC6A1, VAMP3, OARD1, RTN1, VASN, APEX1, ACSL6, SLITRK1, CCT6A, PRKCG, PRKAR2B, NDUFB4, NADK2, CDS2, RAP1GDS1, F9, IDH1, EPHA4, FBLN5, SACM1L, ACTA1, FLNB, CSF1R, ANXA2, PPM1G, COXFA4, ELOC, CLIC6, NCDN, SRSF3, CTNNB1, PACSIN1, SACS, PTPRG, FSTL4, ARHGAP1, NPC2, CA4, SF3B1, TARS1, HSPH1, UBE2M, CACYBP, ALDH1L1, CAMK2A, MGST3, TAGLN, PSMD3, ATP2A1, NDUFC2, LAMP2, CHGA, OGDH, PLG, LETM1, CPT2, PPP1R7, CRKL, TMEM132C, GABRA5, RAB1B, RCC1, NDUFB6, PROS1, NTRK2, TMSB4X, UBE2O, PPP2R3A, PTGR2, PDCD6IP, LRRC57, GRPEL1, NIT2, IMPA1, HSPA4, PCDH7, CTSS, SMG8, CD248, SNCB, NDRG2, SLC25A5, BCAN, HSPE1, PCDH9, RPL10A, MMP3, AQP1, GSTA4, MSN, LGMN, C1QA, MRC2, GMFB, HSPA2, ARPC4, CD47, DRAXIN, GBP1, PPP5C, SOD1, MYOM1, PAFAH1B3, FSTL1, MIMS2, ATP6V0C, SLC3A2, MOBP, TNFRSF6B, ATP6V1G1, ZNF263, IGSF8, NAP1L1, AKAP12, CTSD, KIAA1549L, CADPS2, DYNLRB1, REG3G, HYOU1, CADM3, GNAQ, MYOZ1, MPP1, IDH2, GABBR2, ECH1, AP1B1, DNM1L, DUT, SLC7A14, SLC25A22, SAA1, ERP29, PUDP, CBX3, GRN, LMNB1, NASP, UBE2D3, VPS50, APOO, BOLA2, DNAJA2, ORM1, PFKM, TOM1L2, GNB2, CAPG, SH3GL2, FBP1, IGFBP7, LAP3, NDUFA8, IGFBP5, CMPK1, S100A11, JAM3, LAMB1, RAP1B, HNRNPA2B1, CALR, PDCD6, BASP1, PTPRZ1, BLVRA, CFH, ADGRL1, SNX2, APMAP, CAMK2B, P4HB, COL6A1, IGFBP2, GART, PSMF1, WDR37, HNRNPDL, VAMP2, BHMT, UQCRB, MBLAC2, H2AC4, ALDH5A1, RARRES1, SV2B, ATP5MG, AGT, CDKN1B, COLEC12, CLIC1, SEC14L2, AUH, EEF1B2, MAT2A, ARHGDIA, CPN2, RPL9, CAT, CLTA, SFXN1, CAMK2D, HMGB2, MAG, GAPDH, PSMA3, CUL3, RAB6A, SORD, TMEM65, PFKL, SFPQ, PSMD6, RTCA, HSD17B10, NT5DC1, ISLR, PRELP, PLEC, DTD1, CASQ2, PPFIA2, DHRS4, ITPR3, PDHB, DPP6, BSN, SUGT1, DLG4, NDUFB11, TBCA, LONP1, ABAT, RGMA, TNN, CSRP1, MAN2A1, MAOB, ABCA9, MYL6B, FUBP1, STUB1, KHDRBS1, PIR, RBM8A, SLC4A4, AGPAT1, DPEP2, FGA, PLP1, GPX3, UBE2N, NEFL, PGP, CAPN2, EIF4H, MACF1, CNTN2, CPLX2, TOMM70, ATP5F1A, RPL13, VCAM1, MYH10, CTSZ, BCAS1, MAT2B, CD109, PSAP, LSM4, THBS1, EFEMP1, IQGAP1, IGFALS, RBP4, MT-ATP6, PCMT1, SSBP1, VPS26B, COX6B1, STAT1, LTBP4, WDFY1, SPR, HNRNPH3, CLASP2, CNTNAP4, GDAP1, EIF2S1, CKM, IGBP1, LYZ, PARK7, CST6, VDAC2, C9, SCPEP1, RPL23A, NID2, EIF3L, TCN2, VPS35, NAP1L4, PPIB, SCG3, ALAD, SEMA3F, PFDN2, CSNK2B, F5, HNRNPM, RAC1, CKMT1A, TRIM2, CNTN1, LANCL1, EIF1AX, SPON1, CPE, ADGRB2, EEF2, DHX9, ADD1, RAB14, CA2, GFAP, MYL1, PLXDC2, FGF12, COL12A1, NRN1, PLPBP, GAD2, PGD, COX5B, THOP1, CFI, PRKCB, CADM2, VWF, UQCRC2, CLIC4, TUBB6, ATP1A1, PITPNB, RPS16, HNRNPH1, GRHPR, RCN2, COX6C, APOA1, RAB3A, SERPINA3, PDHX, PSMB2, FGFR1, SIRPA, CDH1, DPYSL2, TGFBI, BPHL, PSMA4, ENO2, GNAS, NUCKS1, PCBP1, MAP1LC3A, ALDOA, PSMA6, FKBP3, TGM2, EPB41, TTC19, SHANK1, MFGE8, SPTB, HK1, GABRG2, GRM4, MTX1, RBBP4, ATP6V1C1, TAGLN3, EIF3C, PCLO, LTBP1, ACOT7, MMP19, DMTN, PFN1, FHOD3, RPIA, TIMP1, PSMB4, MLC1, PKLR, GPD2, ACSS2, TBC1D24, USP5, EFEMP2, PTPN11, NDUFS4, UQCR10, C4BPA, CYCS, RO60, PSMB3, DBI, TSN, LIPH, IGFBP4, BPGM, BUB3, PTPRK, MYH7, GCHFR, MPZL1, RGMB, TUBB, PLOD3, UQCRC1, CPLX1, GGH, STXBP1, HBB, GNPDA1, SCN2B, SERPINI2, ACSS1, PPP2R1A, TMOD2, ACADL, TUBB2B, ACY1, KRT1, GSTT1, PAFAH1B2, GET3, GMDS, NDUFV3, GSTM3, HNRNPUL2, C1R, ALYREF, CCT3, AHSA1, GNPTG, ARHGAP26, ATP2A3, LMAN2, SCAMP3, CFL2, MOG, DMXL2, NNT, FST, COL1A2, GMPS, SLC25A11, TUBB4B, APLP2, NDUFA11, SORCS1, LIN7A, AQP4, HOMER3, RAB1A, CRYM, WFIKKN2, ACADVL, DHRS7, EIF4A1, ENPP6, MAP2, SDHB, GNA13, GLOD4, PGM3, YWHAQ, PSME2, PKM, EPHX2, ATP2A2, ATP6V1H, TTYH1, FLOT1, SNRNP200, PGM2L1, HACD3, PAM, NPTN, SNX12, GDI2, IDH3G, CAMK1D, OXCT1, SGIP1, AHSG, TIMP2, MAPK8, MATR3, APOC1, VAPB, TNNT3, DYNC1I2, HS6ST3, STIM1, AP2A1, SYN2, MICOS13, SNRPF, ACO2, ENDOD1, RPLP2, C1QTNF5, STAM, ACE, PPIE, HSPA1B, EFNB2, HDHD2, MMP2, GJA1, HSPA13, FIS1, RPS8, RPS20, NIF3L1, TLN1, TOMM40, C7, MYO5A, HUWE1, RPL15, SKP1, HEBP1, PGAM1, BCAM, DLST, CD81, MT-CO1, ABHD14B, EEF1A1, SEPTIN8, CNPY2, MINPP1, PSMD11, CAPZA2, BLVRB, DCTN1, CSTB, GLS, SCP2, CDH3, AFM, GSTT2B, S100B, STX7, RPL18, USO1, PCBP2, VNN1, SERPINA5, UBXN4, PDXP, MAN1A1, CORO1C, CBLN4, EFNB1, FAM194C, FGG, CKMT2, DAO, HSPA8, CKAP5, INPP5D, ANXA4, LRRC4B, KRT72, GPRIN3, CFD, GABARAPL2, GK, HTRA1, RAB18, FLNC, PHGDH, CTSB, SPTA1, SLC25A6, MARK2, SPTBN2, PLIN3, RBM4, DEK, WDR1, VDAC1, AP3D1, NDUFS8, ILF3, PYGL, PPME1, PSPC1, IDH3A, VAT1, DSTN, DKK3, ATP6V1G2, FABP1, MAP6, NDUFV1, CHMP4B, CRMP1, TRAP1, SNCA, HSPA9, NDUFA10, ATRN, BTD, CCT5, EEF1G, OAF, NRCAM, HPCAL4, CNTNAP2, NRXN1, FHL1, SAR1A, IL1R2, STX1A, RSU1, TPI1, MDH2, HNRNPK, ATP5ME, PRKACA, GATD3, LGALSL, MYG1, LTF, RPL4, LDHB, GMPR2, IGFBP1, PARVA, PPP2CB, CDC42EP4, BSG, ALB, ADPRS, PRDX5, HNRNPAB, MECP2, PHYHIP, CCT7, MYH9, CACNA2D1, LBP, DARS1, C1QBP, NAE1, NDUFB9, DNAJC11, PRDX6, SPATA31H1, CDK5RAP2, PLOD1, RDX, SLC25A12, TYRO3, CD1E, UQCRQ, NCAM2, SPINT2, TUBA4A, HNRNPA0, SULT1A1, COPS6, RBP1, CPPED1, MTCH2, EPN1, PLTP, MAPRE3, SYNPR, PFN2, ASPH, CHL1, PEA15, NDUFA13, CTSG, MYH1, STMN2, PCSK1N, COPS5, BGN, GDPD2, SLC1A3, ITM2B, CUL4B, SEZ6L, TXNL1, IPO5, SCRG1, COL14A1, VAT1L, SV2A, GM2A, SPINK2, RPS19, ASL, SEC23A, SLC1A6, SKIC8, GPX1, IDUA, LGI1, MARCKS, FTL, RIDA, DNM1, CTSV, ITIH3, NTM, CALM1, ATP6V1B2, KCTD12, ATP6AP2, NAPRT, ACAD9, OPA1, OMG, NONO, GNPDA2, PPA1, SEZ6, APCS, DTNA, MAN2B1, SEPTIN11, PGK1, MTCL3, HP1BP3, OGN, ITIH2, REXO2, PRKAR1A, GSS, NPM1, MAPK3, TPT1, SPP1, PSMD2, HRAS, BCAP31, FABP3, ACYP1, C8A, STMN1, CPB2, XPO1, PCBD1, HYAL1, VCL, HSPG2, ATP2B2, ANK1, SELENOP, PCDHGC3, ENPP5, PECAM1, ITPR1, KRT9, PSMC5, CD14, ARPC1A, GPC4, PZP, CORO1A, MAP1B, RIMS1, LRG1, CLEC3B, SRGAP1, STOML2, CA8, GSR, MFAP4, HPCAL1, SERPINF2, TSLIG3B, RNASE6, GLO1, CYFIP2, SOD2, EPB41L3, NDUFS2, NHLRC2, ADD3, RAB8B, H1-10, SNRPN, DPYSL4, OGDHL, NOTCH3, PHPT1, ATP1A2, GLUD1, RUVBL2, CKB, BTBD17, ALDH3A2, EIF2S2, GPM6A, SNX4, C5, PSD3, TAGLN2, RACK1, CCT2, OSBPL1A, AGL, COL6A3, FREM2, VPS26A, ANP32E, RNPEP, GRID2, PDIA4, UCHL3, CLTC, RPS15A, NIPSNAP2, MDH1, UBAC1, FKBP1A, HADHB, RAB10, SCRN2, FLRT2, RNASE1, CYB5R3, TMPO, ARPC5L, GRIA4, UQCRFS1, ACTR2, MYL3, CLYBL, MAP1A, VGF, SLC25A4, CAPZA1, SNCG, GLUL, XPNPEP1, SCAMP1, SERPINB9, FABP4, RPL23, IST1, GNAI1, OPCML, MLEC, C1QB, MYH14, SHMT1, SLC25A3, DCXR, GYG1, CSNK2A1, FARP1, TF, PPP2R2A, RPL12, CASK, DDX17, GSTK1, ERBB3, DCPS, HPX, CFB, ARL2, RPL5, VPS45, CS, NEFM, F2, CNTFR, FGL1, ATP6V1E1, PSMC1, COL1A1, SERPINB6, CDH5, CHGB, VTN, SFN, IGF2, ARPC5, CRABP2, PRDX3, SNRPD3, ETFB, RAN, FTO, TKFC, PSMA7, F10, LCAT, CISD1, RAB11B, MAP2K2, CSF1, GLIPR2, MCTS1, TPM3, HAGH, ARPC3, ADSS2, GDI1, TCP1, PRDX2, LGALS1, COX6A1, NBEA, DDAH1, SDHA, RAB23, F13A1, GNAI3, RPS2, NEO1, GRB2, CCL14, SH3BGRL2, TPM4, PNPO, TMEM33, ACTR1A, FERMT3, TPD52, SYNGR3, KIF5C, VSIG4, CCL24, ATP2B3, HMGB1, CNTN4, VSTM2A, LYNX1, NDUFA7, ENOPH1, FH, LHPP, TRMT2A, STIP1, UCHL1, FBLN2, RALA, GNAO1, DBNL, ARPC2, RPH3A, NDUFA9, ATP8A1, HSPB1, RNASE4, FGB, ELOB, LDHA, RAB5B, SPARCL1, KIF1B, ELN, ACTR3, AP3B2, PSMB1, NDRG3, RPS6KC1, PLS3, AHCY, TPM1, DCPH1, HSPB6, PSMB5, FBN1, KHSRP, TSPAN7, CRAT, CLSTN3, NELL2, ATP6V1D, NEGR1, PPT1, CDK5, CBLN3, PTPRD, MT-CO2, RAB2A, CDC37, SET, NDUFA2, HSDL2, PREP, RPL27, GDAP1L1, RPN2, CNP, DNM2, PSAT1, JAML, CA3, CAMKK2, CEP76, SNRPD2, PCDH10, ARL8A, ABI2, NAPA, KPNB1, PLOD2, UBE2V1, RPS10, IDH3B, DNER, TXNRD2, SCCPDH, PSMC2, BPNT1, MSRA, ARRB1, NSF, LCN2, SGCE, RAB5A, HEPACAM, MPP2, COPS4, RAB7A, MBP, CALB1, YWHAH, SEZ6L2, PTPRS, ANXA7, FETUB, GPI, NDUFB10, PUF60, COPS3, PPP2R5E, PPM1B, WIPI2, MFN2, MYH4, FERMT2, AFG3L2, COL18A1, MT-ND5, EEF1D, CADM4, FNBP1, AGO2, PYGM, MTX2, UNC13C, SYP, PGM1, HBA1, HEG1, RPS13, NAXE, MYL6, SART3, ALDH6A1, ACLY, OXSR1, OLA1, SUCLG1, C4B, CORO2B, FKBP2, EIF4B, APPL1, CDH6, HNRNPF, HLA-A, FANCA, ATP5F1C, COQ9, TUBA8, HSPA5, EHD1, GAP43, ABCE1, SUB1, RPL7, CRYZ, LAMP1, RANBP1, COTL1, GLDN, PTGDS, ALDH16A1, AP2A2, AAK1, PLSCR4, HADH, VSTM2B, PPIA, PIP5K1C, BAIAP2, GNA11, PRPH, SLC2A1, SEMA3G, TPM2, PSMD12, RAB3D, PSMA2, PLXDC1, RARRES2, PRNP, FLNA, TUFM, TNC, PCYOX1, ATG7, ARF6, GFRA2, DYNC1I1, GGT5, C8B, PA2G4, PDCD5, CCT8, ADAMTS1, MYBPC1, AMBP, PLXNB1, PCOLCE, CD59, ME3, NEB, CNTN6, KIF21A, PIP4K2B, STX1B, FN1, CORO1B, EPS15L1, SEC24C, RPS4X, NIPSNAP1, NSFL1C, RTN4, AEBP1, BKGD, LDB3, INPP5A, ARL6IP5, SLC1A2, AP1M1, CHCHD3, SELENBP1, TTC1, DSC3, ATP1B1, MYH2, EIF5, ATL1, CHCHD6, ALDH1A2, HMGCL, NDUFB5, GALK1, GPLD1, METTL26, EHD3, GLB1, CALB2, ZFR, ILF2, HPR, PEBP1, SDF4, MCAM, FAM169A, VAPA, CAMP, ALDH4A1, ATP6AP1, PSMA1, CYC1, YWHAB, MACROH2A1, TXN, RAB35, DNAJC5, MTHFD1, PROC, CTPS1, IARS1, DPP3, DDAH2, UBE2K, VSNL1, SLC4A1, RPL19, PFKP, NDUFS3, NEFH, SAA2, SH3GLB2, AKR1B1, RNASET2, CLU, SAFB, NANS, IGFBP6, PURA, CFL1, SNRPD1, LASP1, OSTF1, HSPA12A, ATP6V1A, SERPIND1, PITHD1, PSMB6, COL3A1, G6PD, PI4KA, GALM, RPLP0, RTN3, TIPRL, NDUFS7, CNRIP1, PEPD, FSTL5, NPTXR, SULT1C4, SCRN1, NUDC, GSTO1, GLRX3, APOC3, RGS7, PPM1F, NDUFS6, SMS, AP2B1, HINT1, ACTN2, LGALS3BP, NCAM1, GAS6, FYN, MEGF10, GCLM, SYNCRIP, APOH, C1S, NQO1, PHB2, PPP3R1, ADD2, PDHA1, SMPDL3A, SLC1A4, TBCD, BCKDHA, AP3M2, UGP2, B4GALT1, NDUFB8, JAM2, PDXK, EIF4A2, HNRNPU, MYOZ2, PPM1A, SRL, GOT1, HNRNPA1L2, ACAT1, CEND1, FAM3C, PADI2, CD44, PIP4K2C
